Paper: PMC9600496
Gene lists read by software from the paper's tables and supplementary files (Rummagene). Names were converted to human gene symbols, whatever the organism studied; row order is not kept.

Column: cimb-44-00323.nxml--A
Caption: IL-7, TNF-α, and IL-6 were significantly correlated with high lung involvement in COVID-19 patients (**Table 4**)  Association between inflammatory cytokine levels upon admission and lung involvement (% of consolidation) in COVID-19 patients. SE are the standard errors of the regression coefficients. T is the quotient of the coefficient. Two-sided p values or observed significance levelsConstantMMP-7TGF-βIL-10IL-7TNF-αIL-6
Genes (7): CCL2, IL6, IL10, MMP7, CCL3, IL4, IL2
